Paper: PMC8167930 (part 2 of 4)
Source: Rummagene, which extracts columns of genes from supplementary tables. Genes are given as human symbols even where the study used another organism, and not in the table's order.

Column: mmc2.xlsx-WGCNA_gene_modules-turquoise
Caption: Supplementary Table 6
Genes (788): A2ML1 ABAT ABCB11 ABHD11 ABHD4 ABLIM1 ABO ACBD3 ACE ACE2 ACER2 ACOT11 ACOT4 ACSF2 ACSL1 ACSS2 ACY1 ADAM10 ADAP1 ADGRF1 ADGRF4 ADGRF5 ADGRG1 AGAP1 AIF1L ALDH3B1 ALDH3B2 ALOX5 ALPK3 ALS2CL AMN AMPD3 ANAPC16 ANKRD1 ANKRD22 ANO1 ANO9 ANXA11 ANXA3 ANXA9 AP1G2 AP1M2 AP1S3 APLP2 ARAP2 AREG ARF6 ARFGEF3 ARHGAP18 ARHGAP27 ARHGAP30 ARHGAP32 ARHGAP42 ARHGAP8 ARHGEF16 ARHGEF18 ARHGEF28 ARHGEF35 ARRDC1 ARRDC4 ASAP2 ATG9B ATP1B1 ATP2C2 ATP8B1 B3GALNT1 B3GALT4 B3GNT3 B3GNT7 B4GALNT3 BACH1 BAIAP2 BAIAP2L1 BANK1 BARX2 BCL2L1 BDH1 BDKRB2 BICDL1 BICDL2 BIK BMP4 BNIP5 BSPRY BTC BTG1 C10orf95 C11orf52 C1orf116 C1orf210 C1orf226 C3orf52 C6orf132 CAB39 CABLES1 CALM2 CAMSAP3 CAPN1 CAPS CASP10 CATSPER1 CAVIN3 CBLC CCDC120 CCDC85C CCDC88C CCRL2 CCSER1 CD101 CD163L1 CD274 CD6 CD82 CDA CDC14B CDC42BPG CDC42EP5 CDC50B CDH1 CDH3 CDS1 CEACAM1 CEACAM5 CEACAM6 CEP170B CGN CHIC2 CHKA CHMP4B CHMP4C CLDN4 CLDN7 CLDN9 CLIC3 CLIC5 CLMB CLTB CLTRN CMTM4 CNGA1 CNKSR1 COBL COBLL1 COL17A1 COLEC10 COMMD7 CORO1B CRACDL CRB3 CRCP CREG2 CRYBG2 CST1 CST2 CST3 CST4 CST5 CST6 CTSH CTSS CXCL16 CYB561 CYBA CYP4F12 CYP4F3 CYSRT1 DAAM1 DAB2IP DAGLA DAPK1 DAPP1 DCTD DEF6 DEMA1 DENND1B DENND2D DGKA DHRS12 DHRS9 DLG3 DMBX1 DOCK9 DOK7 DSC2 DSG2 DSP DTX2 DTX4 DUSP10 DYNC1I2 DYNLRB1 DYRK2 ECM1 EDAR EDN1 EFNA1 EFNB1 EFNB2 EHD4 EHF EHHADH ELF3 ELF4 ELFN2 ELMO3 ELOVL7 EPB41L1 EPCAM EPHA1 EPHB3 EPN3 EPPK1 EPS8L1 EPS8L2 ERBB3 EREG ERO1A ERP27 ESRP1 ESRP2 EVPL EXPH5 EZR F11R F2RL1 F3 FAAH2 FAM107B FAM110C FAM25A FAM3B FBXO24 FBXO34 FCHO2 FGD2 FGD3 FGD4 FGD6 FGFBP1 FHIP1A FOLR1 FOXA1 FOXL1 FOXO1 FOXP1 FOXQ1 FRK FRMD4B FRMD5 FUT1 FUT2 FUT3 FUT6 FXYD3 GAB1 GABRP GAD1 GAL3ST4 GALM GALNT12 GALNT3 GALNT5 GCOM1 GDA GDE1 GDI1 GDPD3 GET4 GGT1 GIPC1 GJB2 GJB3 GJB4 GKN1 GLB1L2 GNA15 GOLT1A GPR87 GPRC5B GRAMD2B GRB7 GRHL1 GRHL2 GRHL3 GRID2IP GRK2 GSAP GSTP1 GULP1 HAPLN3 HDAC11 HDAC9 HOOK1 HOOK2 HOPX HS3ST1 HSBP1L1 HSH2D HTATIP2 HYAL1 ICA1 IFNLR1 IGSF5 IGSF9 IKBKE IKZF2 IKZF3 IL15 IL1RN IL20RA IL2RG IL32 IL36RN IL4R ILDR1 INPP1 INPP4B INSIG2 IRF5 IRF6 ITGA6 ITGB4 ITGB6 ITGB7 ITGB8 ITPR3 IVL JUP KAZN KBTBD11 KCNK1 KCNK6 KCP KDF1 KIAA0040 KISS1 KLF5 KLHL3 KLHL30 KLHL36 KLK10 KLK11 KLK6 KLK8 KPNA7 KRT15 KRT16 KRT17 KRT18 KRT19 KRT20 KRT23 KRT4 KRT8 KRT80 KRTCAP3 LAD1 LAMA3 LAMB3 LAMC2 LAMP3 LANCL3 LCK LCN2 LCOR LDAF1 LDLR LEMD1 LGALS3 LGALS9B LGALS9C LIF LIMA1 LIPG LIPH LLGL2 LNX1 LPAR2 LPAR5 LPAR6 LRATD2 LRBA LRCH4 LRRC1 LRRC57 LRRK1 LRRN1 LSR LY6D LYN LYPLA2 MAB21L4 MACC1 MAFF MAFK MAL2 MALL MAML2 MAP3K1 MAP3K21 MAP3K9 MAP4K3 MAP4K5 MAP7 MAPK13 MARCO MARK2 MARVELD2 MARVELD3 MB21D2 MBNL3 MBOAT1 MBOAT2 MBP MCTP2 MDFI MEAK7 MFSD6 MGAT4A MGST2 MIA MICAL2 MICALL2 MINDY2 MISP MKRN2OS MLKL MMEL1 MMP28 MPP7 MPZL2 MPZL3 MREG MROH1 MROH6 MRPL49 MSLN MUC1 MUC16 MUC20 MUC4 MYD88 MYH14 MYO1D MYO1E MYO5B MYO5C MYO6 MYOF N4BP2L1 NAAA NAPRT NCF2 NECTIN1 NECTIN4 NEDD9 NHSL3 NIPAL1 NIPAL2 NMU NOA1 NOS1AP NR2F2 NT5C3A NTF4 NTN4 NUDT4 OCLN OSBPL10 OSBPL2 OVOL1 OVOL2 P2RY2 PADI1 PAK6 PAQR7 PARD6B PATJ PBX1 PCDH1 PCSK9 PDXDC1 PELI1 PERP PGAP3 PGCKA1 PHACTR3 PHGR1 PHLDA3 PIK3IP1 PIP4K2C PJA1 PKIB PKP2 PKP3 PLA2G4F PLAAT2 PLAAT3 PLAC8 PLB1 PLCXD2 PLEKHA7 PLEKHG1 PLEKHG3 PLEKHG6 PLEKHN1 PLXNB1 PNPLA2 PODXL POF1B POLD4 POU2F3 PPARD PPBP PPIC PPL PPP1R13L PPP1R14C PPP1R3D PRKCD PRKCH PRKD2 PROM2 PROSER2 PRR15 PRR15L PRR5-ARHGAP8 PRRG1 PRRG2 PRRG4 PRSS16 PRSS22 PRSS8 PTAFR PTGES PTGFRN PTK2B PTK6 PTPN6 PTPRE PTPRR PYCARD PYROXD2 QSOX1 RAB11FIP1 RAB11FIP4 RAB17 RAB19 RAB20 RAB25 RAB27B RAB9A RABGAP1L RALGPS2 RAP2B RAPGEFL1 RARG RARRES2 RASAL1 RASEF RASGEF1B RASSF5 RASSF7 RBBP8NL RBM47 RBMS2 REEP3 RGL3 RHOD RNASET2 RND3 RNF144B RNF223 RNF224 RNF39 RNPEPL1 ROR1 RPS6KA2 RSPH3 S100A10 S100A11 S100A13 S100A14 S100A16 S100A4 S100A5 S100P SACK1A SACK1B SACK1E SACK1F SACK1H SAMD10 SAMD12 SAV1 SC5D SCAF1 SCEL SCNN1A SCOC SDC1 SDCBP2 SEL1L3 SELENOH SELP SEMA3B SEMA7A SERINC2 SERPINB1 SERPINB2 SERPINB5 SERPINB7 SERPINF2 SH2D1B SH2D3A SH3BGRL2 SH3BP1 SH3D19 SH3RF1 SH3RF2 SH3TC2 SH3YL1 SHROOM3 SIM2 SKAP1 SLC12A6 SLC15A1 SLC20A2 SLC25A25 SLC27A2 SLC29A3 SLC2A1 SLC2A12 SLC34A3 SLC35C1 SLC37A1 SLC37A4 SLC39A4 SLC44A2 SLC45A3 SLC50A1 SLC52A3 SLC6A14 SMIM14 SMIM5 SMPD3 SNCG SNX19 SNX33 SORBS2 SORL1 SOWAHB SOX21 SP6 SPATA6L SPINT1 SPINT2 SPNS2 SPNS3 SPRR1A SPRR1B SPRR3 SPSB3 SPTBN2 SPTBN5 SPTLC2 SSH3 ST14 STAP2 STEAP4 STK39 STON2 STS STX19 STXBP2 STYK1 SULT2B1 SUSD6 SVIL SYK SYNE4 SYPL1 SYTL1 SYTL3 TACSTD2 TAGAP TAOK3 TBC1D30 TBX6 TC2N TCIM TENT5A TET3 TGFA TGFB2 TGM2 THAP10 THRB THSD4 TINAGL1 TJP1 TJP2 TJP3 TM7SF2 TMBIM1 TMC4 TMC5 TMC7 TMCC3 TMEM102 TMEM125 TMEM139 TMEM154 TMEM178A TMEM179B TMEM184A TMEM238 TMEM40 TMEM45B TMEM54 TMEM87B TMEM92 TMIE TMOD3 TMPRSS13 TMPRSS3 TMPRSS4 TNFAIP3 TNFAIP8 TNFRSF21 TNFSF15 TNK1 TNS4 TOP6BL TPD52 TRAF3IP2 TREML2 TRIM29 TRIM31 TRIM8 TRPM4 TRPT1 TRPV6 TSPAN13 TSPAN2 TSPAN31 TTC22 TTC39A TTC6 TTC7A TTC9 TUBA4A TUFT1 TXK UBL3 UNC5A UNC5B UNC93B1 UPK2 UPK3B USP43 USP6NL VAMP8 VDR VGLL1 VIPR1 VPS37B VPS37C VPS4B VPS9D1 VSIG10 VSIR VTCN1 VWA2 WFDC2 WNT10A WNT7A WWC1 YIPF2 YPEL3 ZBED2 ZBTB42 ZDHHC13 ZMYND8 ZNF165 ZNF185 ZNF710 ZNF860

Column: mmc2.xlsx-WGCNA_gene_modules-yellow
Caption: Supplementary Table 6
Genes (210): AARSD1 ABRAXAS1 ACAD10 ACAD11 ACADSB ACCS AGAP6 AGER AKAP8L AMY2B ANKMY1 ANKRD23 APBB3 ARHGEF9 ASTN2 ATAD1 ATRN BBS2 BCORL1 BPTF C12orf76 CA5B CARF CCDC191 CCDC30 CELSR2 CENATAC CEP112 CEP95 CFAP263 CFAP70 CLHC1 CNOT6L CNTNAP1 COL11A2 CPS1 CRYGS CSAD CTSK CUEDC2 CUZD1 CYB5R5 DELE1 DNHD1 DSTYK DUSP19 EGFL8 FAM114A2 FAM149B1 FAM186B FAM227A FAM228B FBXO15 FGFBP3 FOSB GABBR1 GKAP1 GLIPR1L2 GNG7 GPATCH8 GPR75 GPRASP1 GSTA4 HELZ HERC2 HEXIM1 HNRNPU HSF4 HYPK IER2 IGIP IL11RA IL18BP INTS2 KCNIP2 KCTD17 KDM3B KRABD2 L3MBTL1 LANCL1 LDB1 LENG8 LRP1 LRP2BP LRRC27 LUC7L LY6G5B MAP3K12 MAPT MATCAP1 MC1R MDM4 MED12 MLXIPL MRNIP MSS51 MTCL2 MTHFSD MTR MXD4 MYH3 NDST2 NEK5 NFYA NICN1 NLGN2 NPEPL1 NSRP1 NUDT16 NUTM2A NUTM2B NUTM2D OCRL PABPC1L PAN2 PDP2 PGBD2 PGBD4 PHF21A PIGL PIK3CB PLCD4 PLXND1 PMS2 POLG2 POLI POLR2A POU6F1 PRCP PRKN PROCA1 PRRT2 PRSS53 PSPN PSTK RAB11FIP3 RABL2A RABL2B RBM6 RRAGB RSRP1 RTL8C SEC31B SF1 SHISA9 SLC25A35 SLC2A11 SOX12 SPACA9 SPIN2B SPIN3 STAC3 STRADA STX16 SYNGAP1 TAF1C TAS2R30 TCTN1 TLCD5 TMEM187 TMEM231 TMLHE TNRC6C TRIM66 TRIM73 TSNAXIP1 TSPAN9 TSSK6 TTBK2 TTC14 TXNDC15 USP30 USP49 VAMP1 VMP1 WDR97 YJEFN3 YJU2B ZC3H18 ZDHHC11 ZDHHC11B ZFHX2 ZFP90 ZMYM3 ZNF182 ZNF2 ZNF233 ZNF248 ZNF25 ZNF250 ZNF275 ZNF333 ZNF337 ZNF33A ZNF343 ZNF37A ZNF397 ZNF449 ZNF467 ZNF490 ZNF554 ZNF646 ZNF658 ZNF692 ZNF75D ZNF791 ZNF81 ZNF862 ZSCAN30 ZXDA

Column: mmc6.xlsx-siRNA_selected_hits-Unnamed_0
Caption: Supplementary Table 17
Genes (381): AAK1 ACADL ACO2 ACP1 ACP2 ADSS2 AK3 AKT2 AKT3 ALDH18A1 ALDH1A1 ALDH1A3 ALDH7A1 ALDOA ALPK3 ALPL AMD1 APC APOE ARG2 ARL2 ASRGL1 ATP5F1C ATP5F1E ATP5ME ATP5PB ATR AURKA AURKB BBOX1 BCKDHA BCR BMPR1A BRAF BRCA1 BRD2 BRD4 BTK BUB1B BUD23 CAD CALM2 CALM3 CAMK1 CAMK2N1 CAP2 CBLC CDC25C CDC73 CDH1 CDK11A CDK11B CDK18 CDK5R1 CDK5R2 CDK9 CDKL4 CDKN2D CERT1 CFLAR CHAF1A CHEK1 CHKA CIB2 CIT CKM CKMT1B CLK3 CMAS COASY COQ3 COQ8B COX5A COX6A2 COX7A2 CPT1C CREB3L2 CROT CSF1R CSNK1G1 CSNK2A2 CSNK2B CTDP1 CYLD DCK DDB1 DDR1 DERA DGAT2 DGKA DGKI DGKQ DLG4 DPM3 DYNC1H1 ECD EEF2K EFNB3 EIF4E EIF4E2 EIF4G1 EIF4G2 ELF4 EME1 EP300 EPHA1 EPHA6 EPHB6 ERCC6 ERCC8 EXOSC10 EXT2 EYA2 FANCA FANCC FANCD2 FANCE FASN FGFR2 FGFR3 FGR FLOT1 FLT4 FN3KRP G6PC1 G6PC2 GALK1 GALK2 GALT GAPDH GART GATM GCAT GCK GLS2 GNPDA1 GPI GRK4 GTF2H1 GTF2H4 GUCY2D GUK1 H2AX HACL2 HK2 HOXA1 HPRT1 HSD17B10 HUNK IDH3B IDH3G IKBKB INPP4A INPP4B INPP5E INPP5J INPPL1 INSR IP6K3 IRS1 JAK2 KCNH2 KIT KMO KRAS KSR1 LDHC LMTK1 LMTK3 LPL MAGI1 MAOA MAP3K1 MAP3K7 MAP3K8 MAP3K9 MAP4K1 MAP4K5 MAPK1 MAPK13 MAPK4 MARK3 MASTL MAT2A MEN1 MIOX MLXIPL MNAT1 MPP2 MPP3 MSH4 MST1R MTCH1 MTCH2 MTMR4 MTOR MUSK MYLK2 NAGK NANS NDUFAB1 NEK11 NEK8 NME6 NOS3 NRBP1 NRBP2 NT5M NTHL1 NUDT1 NUDT11 NUDT3 NUP62 ODC1 OGDH PAFAH1B1 PAK1 PAK5 PALB2 PANK4 PCK1 PCNA PDGFRB PFAS PFKFB1 PFKFB3 PFKP PGAP1 PGD PGM1 PHPT1 PI4K2B PIGK PIGO PIGT PIGW PIGZ PIK3C2A PIK3C2G PIK3CA PIK3CB PIKFYVE PINK1 PIP4K2B PIPOX PISD PITX2 PKLR PKN2 PLK1 PLK4 PLPP1 PLPP3 PMAIP1 PMM2 PMS2 PMVK PNKP PNLIPRP2 POLE POLH POLK PPAT PPM1J PPOX PPP1CB PPP1CC PPP1R12C PPP1R15B PPP1R3B PPP2CB PPP2R2A PPP2R3B PPP3CC PRKAB1 PRKAB2 PRKACG PRKAG3 PRKAR1B PRKAR2B PRKCA PRKCD PRKCH PRKCZ PRKD2 PRKD3 PRKDC PRODH PRP4K PRPS1 PTK2 PTK2B PTK7 PTPN11 PTPN3 PTPN7 PTPRE PTPRH PTPRN PTPRS PXK PYCR1 RAD17 RAD51 RAF1 RBBP8 RECQL4 RECQL5 RHEB RIOK1 RIOK2 RPA1 RPA2 RPA3 RPS6 RPS6KA2 RPS6KA4 RPS6KB1 RRM2 SDHC SDHD SEC16A SET SFXN2 SFXN5 SHC1 SHC2 SLC16A3 SLC22A15 SLC22A16 SLC25A14 SLC25A15 SLC25A17 SLC25A18 SLC25A2 SLC25A26 SLC25A27 SLC25A29 SLC25A3 SLC25A36 SLC25A4 SLC29A1 SLC2A2 SLC2A6 SLC2A8 SLC7A5 SLX4 SMARCB1 SMG1 SNRK SNX9 SOS1 SRMS SRP72 STK11 STK35 STK39 STYXL1 SUOX SUV39H1 SYK TAF1 TAF1L TDP1 TOPBP1 TPK1 TRIB3 TRPM7 TSSK2 TSSK3 TSSK6 TTBK1 TTK UBE2N UCP2 WEE1 WRN XAB2 XRCC4 XRCC5 XRCC6

Column: mmc4.xlsx-Supp_Table_10_PDCL_SV-Unnamed_45
Caption: Supplementary Tables 8 to 14
Genes (1843): A1CF AAGAB ABAT ABCA10 ABCA12 ABCA4 ABCA5 ABCA8 ABCB11 ABCB4 ABCB5 ABCC11 ABCC2 ABLIM3 ACACA ACAP2 ACBD4 ACER3 ACOT7 ACOT9 ACOXL ACSBG1 ACSF2 ACTG1 ACTN1 ACTN4 ACYP2 ADAM12 ADAM2 ADAM22 ADAM8 ADAM9 ADAMTS2 ADAMTS20 ADAMTS3 ADAMTSL1 ADARB2 ADCY9 ADGB ADGRB3 ADGRE3 ADGRL2 ADGRL3 ADIPOR1 ADK ADRA1D AEBP2 AFAP1L1 AFF1 AFF2 AFF3 AFG1L AFMID AGBL1 AGBL4 AGFG1 AGMO AGO3 AGPAT1 AGR3 AHNAK2 AKAP13 AKAP6 AKAP9 AKNAD1 AKT3 ALDH1A2 ALDH3A1 ALDH3A2 ALG11 ALK ALKBH5 ALMS1 ALPI AMN1 AMZ2 ANAPC10 ANAPC16 ANGPT4 ANK1 ANK2 ANK3 ANKFN1 ANKH ANKIB1 ANKRD11 ANKRD33B ANKRD36 ANKRD36C ANKRD44 ANKS1B ANKUB1 ANO3 ANXA4 AOPEP AP1S3 AP2B1 AP2S1 APBA1 APBA2 APCDD1L APCS APH1B APP APPBP2 ARF1 ARF4 ARFGAP3 ARHGAP15 ARHGAP24 ARHGAP26 ARHGAP27 ARHGAP42 ARHGAP6 ARHGDIB ARHGEF11 ARHGEF3 ARHGEF38 ARID1A ARID2 ARID3A ARID4B ARID5B ARIH1 ARK2C ARL13B ARL15 ARL5A ARMH1 ARMH3 ARNT2 ARPP21 ARSG ASAP2 ASB8 ASCC1 ASIC2 ASIC4 ASPSCR1 ASTL ASXL2 ATG10 ATN1 ATP13A4 ATP1A1 ATP1B2 ATP2A2 ATP2B1 ATP2B2 ATP5F1D ATP5MG ATP6V0A1 ATP6V1B2 ATP9A ATP9B ATPAF1 ATR ATRNL1 ATRX ATXN10 ATXN7 AUTS2 AXDND1 AZIN1 B3GLCT B4GALNT2 B4GALNT3 B9D1 BAALC BAG3 BAIAP2 BAIAP2L1 BANK1 BANP BAP1 BARX2 BASP1 BBS4 BBS9 BBX BCAS3 BCAS4 BCL2L2-PABPN1 BICC1 BICD1 BLK BLMH BLTP3A BMP6 BMPR1B BMPR2 BNC2 BNIP3L BORCS5 BRCA1 BRCA2 BRIP1 BRME1 BRPF3 BTBD1 BTBD8 BTBD9 BTRC BUB1 C10orf90 C19orf38 C19orf53 C1RL C2 C22orf23 C2CD3 C5 C5orf34 C7 C8orf34 C9 CA10 CA12 CAAP1 CABIN1 CABLES2 CACNA1A CACNA1B CACNA1D CACNA1G CACNA1I CACNA2D3 CACNB4 CACNG4 CACNG5 CADM2 CADPS2 CALCOCO2 CALD1 CALN1 CAMK4 CAMTA1 CAND1 CAPN15 CAPN8 CAPRIN1 CARD11 CARMIL1 CASK CASP8 CASS4 CATSPERB CBLB CBX1 CBX5 CCAR2 CCDC102B CCDC12 CCDC141 CCDC171 CCDC178 CCDC33 CCDC39 CCDC40 CCDC57 CCDC59 CCDC6 CCDC7 CCDC77 CCNL2 CCNY CCR3 CCSER1 CCSER2 CCT3 CCT7 CD109 CD36 CD47 CD55 CD72 CDC34 CDC42BPA CDC6 CDC73 CDH12 CDH13 CDH18 CDH19 CDH2 CDH22 CDH4 CDK11A CDK14 CDK17 CDK19 CDK8 CDKAL1 CDKL3 CDKN2A CDON CDR2L CEACAM21 CEACAM3 CELF2 CENPF CENPQ CEP112 CEP128 CEP170 CEP70 CEP72 CEP76 CEP85 CEP95 CFAP161 CFAP65 CFAP69 CGNL1 CHCHD3 CHD8 CHFR CHMP2B CHN1 CHODL CHP1 CHRNB2 CHRNB3 CHST12 CHST8 CIAO2A CIB2 CIB4 CIT CKAP2L CLASRP CLIC6 CLIP2 CLNK CLNS1A CLOCK CLVS1 CMIP CNBD1 CNIH3 CNTD1 CNTLN CNTN5 CNTNAP2 CNTNAP5 COIL COL14A1 COL18A1 COL22A1 COL24A1 COL4A4 COL5A2 COL6A5 COL8A2 COMMD1 COMMD7 COPZ2 COQ8B COX15 CPB1 CPE CPM CPNE4 CPNE8 CPQ CPT1C CR1L CRACDL CRAT CREB5 CREBBP CRHR1 CRISP3 CRPPA CRTC3 CSE1L CSMD1 CSMD2 CSMD3 CSNK1E CSNK1G1 CSRP3 CSTPP1 CTCF CTNNA2 CTNNA3 CTNNBIP1 CTNND2 CTTNBP2NL CUEDC1 CUL4B CWC22 CWC27 CYP2A7 CYP2C18 CYP2C19 CYP2F1 CYP39A1 CYP3A43 CYTH1 CYTH3 CYYR1 DAB1 DAB2IP DAG1 DAPK2 DCAF12 DCAF8L2 DCBLD1 DCC DCDC1 DCDC2 DCLK1 DCUN1D5 DDHD1 DDX23 DDX3X DEAF1 DEK DENND1A DENND2B DENND2C DENND3 DENND5B DENND6A DEPDC5 DERA DEUP1 DGKB DHTKD1 DHX8 DIAPH2 DIAPH3 DIP2B DIS3L2 DISC1 DIXDC1 DLC1 DLG1 DLG2 DLGAP1 DLGAP2 DLX3 DMD DMTF1 DMXL2 DNAAF11 DNAH14 DNAH17 DNAH2 DNAH3 DNAH7 DNAI1 DNAI4 DNAJB6 DNAJC11 DNAJC7 DNAL1 DNHD1 DNM1L DNM3 DOC2B DOCK10 DOCK3 DOCK4 DOCK8 DOCK9 DPP6 DPPA4 DPY19L4 DPYD DPYSL2 DRAM1 DRAM2 DRC11 DSCAM DSCAML1 DSG3 DST DTHD1 DTX1 DUS2 DUSP22 DUSP26 DUSP29 DYNC1H1 DYNC2H1 DYRK1A EBF1 EBF3 ECE1 ECT2 EDEM2 EDEM3 EFCAB13 EFCAB14 EGFR EHBP1 EHMT1 EIF2AK2 EIF2S3B EIF4G3 EIPR1 ELAPOR2 ELF1 ELFN1 ELFN2 ELMO1 ELOVL6 ELP4 EMILIN2 ENDOD1 ENOPH1 ENOX2 ENTPD3 EPAS1 EPB41L2 EPB41L3 EPC1 EPCAM EPHA6 EPHB4 EPN1 EPN2 EPS8 EPS8L3 EPSTI1 EPYC ERBB4 ERC1 ERCC1 ERG ERN1 ERP44 ERV3-1 ESCO1 ESR2 ESRP1 ESRRG ETFB ETS1 ETV4 EVI5 EVL EXD1 EXOC4 EXOC6B EXOSC10 EXT1 EYA3 EYA4 EYS EZH1 F10 F11R F13A1 F3 F8 FAF1 FAH FAM117A FAM135B FAM174B FAM177A1 FAM222B FAM227B FAR2 FASN FBF1 FBN3 FBXL17 FBXL20 FBXO21 FBXO42 FBXO8 FBXW11 FCHSD2 FER1L6 FGA FGD5 FGF12 FGFR1 FGGY FHAD1 FHIP1A FHIT FHOD3 FIG4 FIP1L1 FKBP5 FLVCR2 FMN1 FMN2 FMNL1 FMO1 FN3KRP FNTA FOCAD FOXJ3 FOXK1 FOXK2 FOXM1 FOXN3 FOXO3 FOXO6 FOXP1 FOXP2 FOXRED1 FRAS1 FRG1 FRMD4A FRMD4B FRMD5 FRMPD1 FRYL FSIP1 FSTL5 FUT8 GAA GAB2 GAB4 GABRB1 GABRB2 GABRB3 GABRG3 GALK1 GALNT12 GALNT13 GALNT14 GALNT17 GALNT5 GALNTL6 GATA4 GATA6 GCK GCLC GCNT3 GCSAML GDAP2 GDE1 GDF15 GDPD1 GFPT2 GFRAL GGA1 GIPC3 GLCCI1 GLI2 GLIPR2 GLIS1 GLIS3 GLRA3 GLYAT GMDS GNA13 GNAL GNAQ GNG2 GNG7 GNGT1 GOLGA8A GON4L GOSR2 GPATCH2 GPATCH8 GPBP1 GPC5 GPC6 GPCPD1 GPHN GPM6A GPNMB GPR158 GPR179 GPR39 GPRC5C GPRC6A GRB10 GRB14 GRB2 GREB1L GREM2 GRID1 GRID2 GRIK1 GRIK2 GRIK4 GRIN2A GRIN2D GRIP1 GRK2 GRK4 GRM5 GRM7 GRM8 GSAP GSDMD GSPT1 GSTM4 GTF2F2 GTF3C4 GTPBP10 GUCA1A GUCY1B1 GYG1 HAO2 HAUS6 HBEGF HBS1L HCK HCN1 HCN2 HCRTR2 HDAC4 HDAC5 HEATR6 HECTD4 HECW2 HELLS HELZ HGS HIKESHI HIP1 HIPK3 HIVEP3 HLF HLTF HMG20A HMGCLL1 HMGCR HMMR HNRNPUL1 HOXD11 HOXD3 HPCAL4 HPSE2 HRH1 HS2ST1 HS3ST3B1 HS3ST5 HSD17B1 HSF2BP HSF5 HYDIN IARS1 ICA1 IDE IFT38 IFT57 IFT74 IFT80 IGSF11 IKZF2 IL15 IL1RAPL1 IL1RAPL2 IL23R IL2RB IL34 IL36B IL36R IL7 ILDR2 ILRUN IMMP2L IMPACT INAVA ING5 INO80 INO80D INPP4B INPP5A INPP5B INTS7 INTU IPO11 IQCH IQCK IQSEC1 IQUB IRAK1BP1 IREB2 IRF4 ITCH ITFG1 ITGA3 ITGA8 ITGB3 ITGB5 ITGB8 JAZF1 JMJD1C JMJD6 JPH1 KALRN KANK4 KANSL1 KAT7 KATNAL1 KAZN KCNA2 KCNAB1 KCNB2 KCND3 KCNH5 KCNH8 KCNIP4 KCNJ16 KCNJ6 KCNMA1 KCNN3 KCNS3 KCNU1 KCTD16 KCTD20 KCTD8 KDELR3 KDM1A KDM4C KDM5A KDM6A KHDC1 KHDRBS2 KIAA0319L KIAA0753 KIAA0825 KIAA1191 KIAA1217 KIF11 KIF16B KIF1B KIF21B KIF24 KIF26B KIF3C KIF4A KIF6 KIFAP3 KIRREL3 KL KLF5 KLHL1 KMT2C KPNA1 KRIT1 KRT4 KRT84 KTN1 KYAT3 KYNU L3MBTL4 LAD1 LAMA3 LAMB4 LAMC1 LAMP1 LARP1B LDAH LDHC LDLRAD3 LGI2 LGR4 LGR5 LHFPL3 LIN52 LINGO1 LINGO2 LIPC LIPH LIPI LITAF LMBR1 LMNB2 LMO7 LNPEP LPO LPP LRBA LRCH1 LRCH3 LRFN2 LRIG2 LRMDA LRP1B LRP6 LRRC23 LRRC3B LRRC4C LRRC9 LRRFIP2 LRRTM4 LSAMP LSM11 LSM12 LSS LTBP2 LTBP3 LUC7L2 LUC7L3 LUZP2 LYN LZTS1 M1AP MAB21L3 MACC1 MACF1 MACROD2 MACROH2A1 MAD1L1 MAG MAGI1 MAGI2 MAGI3 MALRD1 MAML2 MAML3 MANSC1 MAP1LC3B MAP2K4 MAP2K6 MAP3K1 MAP3K10 MAP3K11 MAP3K13 MAP3K15 MAP3K2 MAP3K21 MAP3K7CL MAP4K1 MAPK8IP3 MAPKAPK2 MAPT MARK2 MAST4 MATN1 MBNL1 MBNL2 MBOAT1 MBTD1 MCF2L MCM10 MCTP1 MCUB MDGA2 ME2 MECOM MED13 MED16 MED24 MEIS2 MELK MEP1A MET METAP1D METTL15 METTL9 MEX3C MGAT4C MGAT5 MGAT5B MGLL MGMT MIB1 MID1 MID2 MIDEAS MINDY4B MIPOL1 MKLN1 MLIP MLLT1 MLLT10 MLLT3 MMP16 MMP20 MNAT1 MON2 MORC1 MOV10 MPP3 MRC1 MREG MRM1 MROH1 MROH7 MROH9 MRPL58 MRPS23 MRPS6 MRPS7 MRPS9 MSI2 MSRA MSRB3 MTA3 MTAP MTCL1 MTDH MTMR3 MTPN MTUS1 MTX1 MUC17 MUC22 MUSK MYBL2 MYCL MYH13 MYL12B MYLK MYLK4 MYO18A MYO1A MYO1D MYO1E MYO3A MYO9A MYOCD MYRFL MYT1L N4BP2 NAALADL2 NALCN NALF1 NAP1L4 NAPG NARF NARS2 NASP NAV2 NBEA NBR1 NCALD NCAM2 NCAPG NCAPG2 NCOA2 NEB NEBL NECAB1 NECAP1 NECTIN1 NEGR1 NEK1 NEK3 NEK7 NELL2 NEMF NEO1 NETO1 NF1 NF2 NFASC NFIB NFIC NFIX NFRKB NFYC NHEJ1 NHS NHSL1 NINJ2 NKAIN2 NKAIN3 NLGN1 NNMT NNT NOL11 NOL4 NOMO1 NOS2 NOTCH2 NOX4 NPC1 NPEPPS NPHP4 NPTX2 NR1H4 NR2C1 NR2F1 NR6A1 NREP NRG1 NRG2 NRG3 NRG4 NRIP1 NRXN1 NRXN2 NRXN3 NSF NSUN7 NTM NTNG1 NUBPL NUCB2 NUDT3 NUDT4 NUMBL NUP210L NUP98 NWD1 NXN NXPH1 NXPH2 OCA2 ODAD2 OLFM3 OMA1 OPA3 OR2L13 OR4M2 OR52A1 OR5M11 OS9 OSBPL1A OSBPL5 OXR1 P3H1 P3H4 PABPC1 PAG1 PAK1 PAK5 PAK6 PALLD PALM2AKAP2 PALMD PAM PAQR5 PARD3B PARL PARP6 PARVA PATE1 PATJ PATL1 PAX5 PBRM1 PC PCBP3 PCDH10 PCDH15 PCDH19 PCDH7 PCNT PCSK5 PCTP PDE11A PDE4B PDE4D PDE4DIP PDHX PDIA5 PDK2 PDS5A PDS5B PDSS1 PDSS2 PDXK PDZD2 PEAK1 PEG10 PGAP4 PGLS PGS1 PHACTR1 PHACTR3 PHF2 PHF20L1 PHF21A PHF6 PHLPP1 PI16 PIGL PIGX PIK3CB PIK3R3 PIKFYVE PIR PITPNC1 PITPNM2 PKHD1 PLA2G4A PLA2G4C PLCB1 PLCB4 PLCG1 PLCL1 PLCZ1 PLD1 PLEC PLEKHA5 PLEKHA6 PLEKHG3 PLEKHG4B PLEKHM3 PLK5 PLPPR4 PLXNA4 PLXNB2 PLXNC1 PM20D1 PMEL PMEPA1 PMFBP1 PNO1 PNPLA7 POC1A POC1B POLD3 POLQ POLR2A POLR3A POLR3C POLR3G PON1 PON2 POU2AF1 POU5F1B PP2D1 PPARA PPFIA1 PPFIA2 PPL PPM1B PPM1D PPM1E PPP1R12B PPP1R13L PPP1R1B PPP1R21 PPP4R4 PPP6R2 PPP6R3 PRDM15 PRDM16 PRKCA PRKCI PRKD3 PRKG1 PRKN PRPF8 PRPSAP2 PRR14L PRRC2B PRTN3 PSD3 PSEN1 PSG3 PSIP1 PSMD5 PSMF1 PSTPIP1 PSTPIP2 PTBP2 PTEN PTGES3 PTK2 PTK2B PTN PTPN1 PTPN14 PTPN9 PTPRB PTPRC PTPRD PTPRG PTPRM PTPRN2 PTPRQ PTPRZ1 PUM1 PUM2 PUM3 PWWP2B PXDNL PXT1 QSER1 QTMAN RAB10 RAB11FIP3 RAB11FIP5 RAB26 RAB27B RAB2A RAB37 RAB3IP RAB40B RAB4B RAB5A RAB6A RAB8B RABGAP1L RAD18 RAD51B RAD51C RAD54B RAD54L RAI1 RAI14 RALGAPB RALYL RAMP3 RANBP17 RAP1GDS1 RAPGEF2 RARRES1 RASA2 RASGEF1C RASGRP3 RB1 RBBP5 RBBP8 RBCK1 RBFOX1 RBFOX3 RBKS RBM23 RBM46 RBMS3 RDH8 REC114 RECK RELN RERE RETREG1 RETREG3 REV3L REXO1 RFC2 RFX3 RGMA RGPD2 RGS10 RGS12 RGS3 RGS6 RGS9 RHBDF2 RHOA RHOD RHPN2 RIC1 RIC3 RIMS1 RIMS2 RIPK1 RIT2 RNF139 RNF169 RNF170 RNF19A RNF213 RNF216 RNF220 RNF38 RNF4 RNF43 RNLS ROBO1 ROBO2 ROCK1 ROPN1L ROR1 RPGRIP1 RPL37A RPN1 RPRD1A RPS24 RPS6KA6 RPS6KB1 RPTOR RREB1 RSBN1 RTCA RTN3 RTN4IP1 RUFY1 RUNX1 RXFP3 RYR1 RYR2 S100PBP SAA2 SAAL1 SACK1A SACK1B SAE1 SAGE1 SAMD12 SAMD13 SAMD3 SAMD8 SAMSN1 SAP30L SAXO1 SBF2 SBNO1 SC5D SCAF4 SCAPER SCARF1 SCMH1 SCML4 SCN1A SCPEP1 SCYL2 SDC4 SDCBP2 SDF4 SDK1 SDK2 SEC14L1 SEC14L3 SEC16B SEC24A SELENOS SEMA3A SEMA3D SEMA3E SEMA5A SERPINA1 SF3A1 SFXN5 SGCD SGCZ SGO2 SGPP1 SGTA SH3BGRL SH3GL3 SH3PXD2A SH3RF1 SH3RF2 SHANK2 SHB SHC3 SHTN1 SIPA1L3 SIRPA SIX3 SKAP1 SKIL SLC10A6 SLC10A7 SLC12A2 SLC14A2 SLC16A1 SLC16A7 SLC16A8 SLC20A2 SLC22A14 SLC23A1 SLC24A2 SLC24A3 SLC24A4 SLC25A13 SLC25A33 SLC26A8 SLC2A13 SLC30A7 SLC35A1 SLC35D4 SLC35F1 SLC37A3 SLC39A11 SLC39A13 SLC39A4 SLC44A3 SLC44A5 SLC45A4 SLC4A10 SLC4A4 SLC4A7 SLC68A1 SLC6A12 SLC6A6 SLC8A1 SLC8B1 SLC9A9 SLCO1B1 SLCO2B1 SLFN12L SLFNL1 SMAD3 SMAD4 SMAP2 SMARCA4 SMARCAD1 SMARCC1 SMC6 SMCHD1 SMG5 SMG7 SMIM20 SMIM21 SMU1 SMYD3 SNAP23 SNAPC3 SND1 SNED1 SNF8 SNRPA1 SNTB2 SNX11 SNX14 SNX29 SNX31 SORCS1 SOS2 SOX13 SOX5 SP100 SP6 SPAG16 SPAG17 SPAG9 SPAST SPATA3 SPATA31F3 SPATC1 SPCS1 SPECC1 SPECC1L SPEF2 SPEN SPG21 SPIDR SPINK13 SPINT2 SPMAP2L SPMIP8 SPOCK1 SPSB1 SPTAN1 SPTB SPTBN1 SPTBN4 SQLE SRBD1 SRPK1 SRRM1 SS18 SSPN ST6GAL2 ST7 ST7L STAG1 STAG3 STAT4 STAT5B STEAP1B STEAP2 STIM1 STK10 STK3 STK40 STMN1 STON2 STOX2 STPG2 STXBP4 STXBP5 STXBP5L STXBP6 SUCLA2 SUCLG2 SUGCT SUMF1 SUN1 SUN3 SUPT3H SUSD5 SYCP2L SYN3 SYNE1 SYNGR3 SYNJ2 SYS1 SYT12 SYT14 SYT16 SYT7 SYT9 TAB1 TACR1 TAF11 TAFA1 TAFA2 TANC2 TANGO2 TANGO6 TAOK1 TAOK3 TBC1D16 TBC1D22A TBC1D2B TBCA TBL1XR1 TBX15 TBX19 TBXAS1 TCF12 TCF7L1 TCF7L2 TDRD3 TDRP TECPR2 TEF TEK TEKT2 TENM2 TEP1 TERB1 TESC TEX14 TEX2 TEX35 TEX9 TFEC TGFBR2 TGIF1 THADA THAP6 THOC2 THSD4 THSD7A TIA1 TIAM2 TJAP1 TJP3 TLE1 TLE3 TLK2 TLN2 TM4SF4 TM6SF1 TMC4 TMC7 TMCC1 TMCC3 TMEFF2 TMEM106A TMEM131 TMEM132C TMEM135 TMEM167A TMEM200C TMEM232 TMEM260 TMEM64 TMEM94 TMPRSS11F TMPRSS15 TMPRSS2 TMTC1 TNIP3 TNPO1 TNPO3 TNR TOP1 TOP1MT TOP3A TOR1A TP53BP2 TPGS2 TPM2 TPO TPTE TRAF6 TRAK1 TRAP1 TRAPPC12 TRAPPC3 TRAPPC3L TRDN TRHDE TRIM2 TRIM29 TRIM36 TRIML2 TRIOBP TRIP12 TRIT1 TRMT10C TRMT2A TRPC5 TRPV2 TRPV5 TSHZ2 TSLIG3A TSNARE1 TSPAN13 TSPAN2 TSPAN9 TSPOAP1 TTBK2 TTC28 TTC32 TTC34 TTC39B TTC39C TTC7B TTLL5 TTLL6 TTPA TTYH2 TTYH3 TUBB8 TULP3 TWIST2 TXNDC5 TYRO3 UBAP2L UBE2K UBE2Z UBE3D UBE4B ULK2 UNC13B UNC45A UNC5C UNK UNKL UPK3B USH2A USP13 USP14 USP25 USP32 USP34 USP54 USP8 UTP18 UTP4 UTY VAPA VAT1 VAV2 VAV3 VEGFB VEGFC VOPP1 VPS13B VPS13D VPS26C VPS29 VPS51 VTCN1 VWF WARS2 WDFY1 WDFY2 WDHD1 WDR20 WDR45B WDR47 WDR7 WDR70 WDTC1 WFIKKN2 WIPF3 WNK1 WNK4 WNT2B WNT5B WRNIP1 WWC2 WWOX WWTR1 XKR4 XKR7 XPO4 XPR1 XRRA1 XXYLT1 XYLB YAP1 YPEL1 YPEL2 YTHDC1 YWHAG YWHAZ ZBBX ZBED4 ZBTB20 ZBTB21 ZBTB38 ZBTB44 ZBTB8A ZC3H15 ZCCHC7 ZDHHC11 ZDHHC7 ZEB1 ZFAT ZFHX3 ZFP69 ZKSCAN5 ZMAT4 ZMYND11 ZNF107 ZNF225 ZNF257 ZNF273 ZNF28 ZNF280C ZNF318 ZNF365 ZNF382 ZNF385C ZNF385D ZNF407 ZNF438 ZNF44 ZNF474 ZNF493 ZNF521 ZNF527 ZNF529 ZNF536 ZNF565 ZNF567 ZNF568 ZNF618 ZNF681 ZNF736 ZNF793 ZNF804A ZNF804B ZNF814 ZNF827 ZNF91 ZNHIT3 ZNRF3 ZPLD1 ZRANB3 ZSCAN18 ZSWIM5 ZWILCH ZYG11A
